Paper: PMC9871010
Gene lists read by software from the paper's tables and supplementary files (Rummagene). Names were converted to human gene symbols, whatever the organism studied; row order is not kept.

Column: 41467_2023_35888_MOESM3_ESM.xlsx-Supplementary_Data_1-Unnamed_1
Caption: 10−6 (Table 1, Fig. 6) and 82 suggestive genes (FDR < 0.10) (Supplementary Data **1)**  Supplementary Data 1-2
Genes (87): SYTL2, STXBP4, DNAAF3, TMEM184B, PLEKHB1, SSBP4, SRGAP2B, CASP8, CENPQ, APRT, SETD9, LRRC25, MT1A, ZNF490, MRPS30, SCAI, ANXA5, TMEM245, L3MBTL3, ADGRV1, STEAP1B, FLACC1, KCNK3, FAM227B, ULK3, IGF2R, ZNF880, SLC4A7, TMBIM4, SMIM1, CCDC91, ZNF714, NBPF26, XRCC2, GGACT, FZD8, PPP1R18, CORO1A, CAMSAP1, YJEFN3, GOLGA3, GCDH, RPH3AL, CLVS2, ABHD16A, ABHD11, PSG4, SRGAP2C, CHCHD5, ANKRD65, LY75, MFHAS1, L3HYPDH, CLDN7, RCCD1, PEX14, CWC15, ADH5, HSF2, ANKRD30A, NIPSNAP1, TEKT3, CDYL2, EEF1AKMT2, ZNF703, WARS2, VPS35L, ARL17A, CCAR2, C2orf81, SLC5A6, TBL2, PRR33, RBL2, KLHDC7A, DPP3, CAV3, TRMT44, SLC7A9, CNKSR1, KXD1, TESK2, ZNF404, WDR41, TUSC1, CLCNKB, POLR1B

Column: 41467_2023_35888_MOESM3_ESM.xlsx-Supplementary_Data_2-Unnamed_1
Caption: 10−6 (Table 1, Fig. 6) and 82 suggestive genes (FDR < 0.10) (Supplementary Data **1)**  Supplementary Data 1-2
Genes (15): SETD9, PRR33, CDYL2, ZNF703, STXBP4, ADGRV1, CASP8, FLACC1, SRGAP2C, SLC4A7, RCCD1, L3MBTL3, TMEM245, MRPS30, PSG4

Column: 41467_2023_35888_MOESM5_ESM.xlsx-Fig3-Gene
Genes (389): CLEC12A, SERPIND1, ACCS, ALDH8A1, SLC9A3, SIGLEC12, NUCB2, NUTM2A, WFIKKN1, RHD, SMIM19, NBPF26, MALRD1, CASP7, MAG, PPDPF, ZNF215, MAPK9, PWP2, DHX8, DSG2, HLA-DRB5, REEP5, PRH1, ZNF257, EBPL, MFSD11, TPCN2, ZNF514, AGAP9, CCZ1, THNSL2, LYRM2, PFN4, SULT1C2, ZNF79, SLC14A1, ZNF23, POU5F1, CPLX1, HLA-C, SYTL2, TMBIM4, SLC25A41, WFDC3, C1orf216, UVSSA, IZUMO1, DEFB124, DNAH17, ANKRD33B, HLA-DQB1, LYSMD4, RSAD1, AMACR, GGH, SURF1, TMEM170B, LYRM4, SLC13A3, CNIH1, POLR2E, CLEC18A, HLA-DQA2, MCM8, MAN2C1, PTCHD3, DRC11L, GPR137B, ESPNL, SPATC1L, SRR, POM121C, LURAP1, CPT1C, COQ7, SPDYE5, HRNR, CENPQ, LRRC37A2, CHST13, ZNF718, PPIL3, RBM8A, GOLGA8R, G6PC2, HLA-DQA1, ABCC2, CLHC1, GSDMA, SCGN, GSTM4, POMGNT2, ENTPD5, MMP16, EML4, TBL2, STK31, PLEC, NDUFS5, SNX19, PCGF3, KASH5, ZSCAN23, RGPD8, BEAN1, OAF, ATF6B, SPATA20, DNLZ, SLC13A4, ZNF534, C1QL3, L1TD1, EFHB, FBLL1, ASB4, CCL23, NUTM2E, EXOSC6, CHURC1, CNGA1, GNB3, CENPP, GCC2, IMPA2, NUP54, ASAH2, EPB41L4A, DSCAML1, NODAL, TDRD6, CRHR2, PAX8, TNFRSF18, TRPV1, ARHGEF35, TIMP4, MAEA, ISG15, H1-7, TK2, OGFOD3, NOS2, ZNF765, LYNX1, FLACC1, BKGD, ITFG1, CEP192, GET1, WARS2, SMDT1, DGKQ, NADSYN1, CEP104, ADH1C, IRF3, BOD1L1, LIG1, POMZP3, SOHLH2, KHNYN, GP6, NINJ1, C11orf21, HEATR6, GOLGA8B, TRIM13, NUAK2, CKAP2, CPVL, GLIPR1L2, CSGALNACT1, CSGALNACT2, WDR11, RFT1, ST7L, MYLK4, P2RX7, MICA, TPSD1, SMYD4, GPR108, CDC25A, TSNARE1, CD22, PRDM15, GLRX5, KHK, WDSUB1, PI4K2B, NMRK1, CTSW, LRRC61, CCDC154, ZNF85, RBCK1, TYW1B, LCN8, YWHAZ, GATC, FTSJ3, MRS2, ZNF266, MAPDA, FBXO39, DHRS1, MS4A14, SFXN4, GAA, QRSL1, ANAPC4, MRI1, ANKRD65, GTF2H2C, NRDC, NOP9, SLC68A1, DSCC1, CEACAM21, ZNF669, MYCBPAP, ZNF528, PSG4, SCAMP5, FANCA, FTCD, ZNF780A, NLRP2, NAPG, ANKRD61, SIRAL2, DHX58, MSH2, GRIN2A, TTC4, EMX2, HBS1L, VWDE, WDR35, MZT2A, ATP8B3, GSTT2B, ADGRE2, HES2, GPR17, RALGAPA1, OSGIN2, LCA5L, DYRK1A, AHI1, XRRA1, LGALS7, HFM1, ZNF320, PLA2G4C, ITGB3BP, FFAR1, TRIM4, ZFP1, KCNMB3, ATG10, RFX8, NUDT2, HAUS4, ZNF34, ANKRD36B, FLG, LDLRAP1, SNX32, TAF1B, GGA3, KNOP1, RSPH14, CDK10, SLC22A31, SHPK, CFAP418, PPCDC, RNASEH2C, WRAP73, CCZ1B, HLA-G, ARL16, PCDHB16, DPYSL4, DRICH1, RNASE4, ARL17A, LDB3, COL21A1, DKKL1, APOL6, GTF2IRD2, PMEL, TULP2, SETD9, C12orf43, MICAL1, LGALS7B, RBM44, IFT74, ERAP2, MX1, NDNF, ZNF208, NUDT13, CNTNAP3B, CASC3, SLC22A16, BLTP3A, TTC12, RND2, FRRS1L, ZNF155, ARL17B, TMEM50B, COQ5, ZNF589, LRRC37A, SNTG2, CYP4F11, FXN, VSIG8, CRCP, PGPEP1, LONP2, NELFCD, FLYWCH1, SPC25, NPIPA5, CPSF1, HOXB2, LRRC20, SPSB2, C15orf40, NUP107, POGLUT1, ZFP57, DNASE1L3, NUP85, DISP2, ABCA7, FAM162B, PPIE, DDX55, ZC3H3, LIAT1, RAB38, ATP6V1C2, GUF1, FN3KRP, GBP3, EFHD1, RBL2, MIF, ANGPTL5, ERP27, DEMA1, DHRS4L2, ATP1A4, SLFN12, NEK4, OPN4, NBPF3, PTPN5, EMC9, GRIN3B, METTL18, SERTAD3, CASP3, POLI, DDX11, MDGA1, DTD1, FRA10AC1, RBM18, ZNF600, UGT2B7, SLC26A1, SPTA1, SLC36A1, MXRA7, ZNF322, SYNRG, ZFYVE28, DAGLB, CAPN12

Column: 41467_2023_35888_MOESM5_ESM.xlsx-FigSbd-Gene_ID
Genes (126): TNFSF9, TNFRSF10B, RPS6KA4, MPZL2, PTGES, FGD6, TACSTD2, TNFRSF21, EPPK1, EFNA1, ITGB6, PCDH1, PDGFB, SOX15, PPL, IRF6, CLDN4, PLAGL2, PDLIM1, HMGA2, SSH3, AXIN1, LAMA5, DSC2, EGFR, TAPBP, KRT7, CORO2A, HES2, FERMT1, LAMA3, TUFT1, RAB3D, CBLC, GJB3, RHOD, B3GNT3, HBEGF, ANGPTL4, RAB11FIP1, EVPL, SLPI, CELSR1, BIK, C1orf116, ZBED2, ARHGEF18, GJB5, CHAC1, JUP, PI3, EHF, SEMA3F, F3, CNKSR1, LIMK2, DOK4, PPP1R13L, SCEL, FST, ELF3, EPS8L1, RASSF7, SH3BP1, RHOF, SLC35F2, LAD1, KRT17, A4GALT, RAB25, SMAGP, RAP1GAP2, ST14, DAPP1, STXBP2, TBC1D2, LSR, GRB7, ITGB4, PRSS8, LAMB3, PIP4K2C, LLGL2, AP1S1, KRT6A, TGFA, RELB, GLTP, EXT2, ZFYVE21, SLC12A4, NR2F6, PRRG2, LRRC8E, ADAM15, MST1R, SPINT1, THBD, TMEM40, NQO1, SDC4, ETHE1, ADM, DSG3, IER3, AP1M2, TNK1, BTG2, CDC42EP2, ALS2CL, RIPK4, RHBDF2, TSPAN1, FBXL18, SHC1, SCNN1A, TFCP2L1, S100A2, FGFBP1, G0S2, FLNB, SH2D3A, S100A14, SFN, APOBEC3C, XYLT2

Column: 41467_2023_Article_35888.nxml--Gene_Name
Caption: cell-type-aware TWAS of breast cancer in a publicly available dataset of 58,648 EA women (3**1**)  Genes significantly associated with breast cancer risk using the MiXcan or PrediXcan approaches in 58,648 women, and the corresponding S-PrediXcan and GWAS results in a larger sample of 228,951 women of European ancestryGenes identified by both MiXcan and PrediXcanCH17-437K3.1•SLC4A7•L3MBTL3•RCCD1•Genes identified by MiXcan onlyMRPS30SETD9ADGRV1ZNF703TMEM245PRR33CDYL2PSG4Genes identified by PrediXcan onlySRGAP2CCASP8ALS2CR12STXBP4
Genes (12): ADGRV1, PSG4, ZNF703, PRR33, STXBP4, CDYL2, CASP8, FLACC1, SRGAP2C, SETD9, TMEM245, MRPS30
